Gene lists read by software from the paper's tables and supplementary files (Rummagene). Names were converted to human gene symbols, whatever the organism studied; row order is not kept.

Genes (531): A1CF ABCC3 ACAA1 ADAMTS9 ADAP1 ADGRA3 ADGRB2 ADGRB3 ADORA2A AIG1 ALCAM ALG10B ALOX5 AMPH ANXA3 APOLD1 ARB2A ARHGEF10L ARID5B ARL6 ARRDC3 ASCL1 ASF1A ASPHD2 ATP8A1 ATPAF2 ATRNL1 B3GNT8 BABAM2 BACE1 BAG2 BAIAP2 BANK1 BARD1 BARX1 BASP1 BCKDHB BCL11A BCL2 BEGAIN BEST3 BKGD BMI1 BMPR1B BPIFB4 BRMS1L BTG1 BTG3 C1orf116 C1orf56 CA3 CABYR CADM2 CADPS CALCOCO2 CAMK1G CARD10 CARHSP1 CARTPT CAST CBFA2T2 CBLB CCDC88C CD47 CD59 CDC25B CDC42 CDC42SE2 CDH16 CDH17 CDHR2 CDK5R1 CDKN1A CEACAM1 CENPQ CETN2 CFAP91 CFAP95 CHRNA2 CHRNA3 CIPC CIT CKAP2 CLCN4 CLCN5 CLIP2 CLN5 CLU CMA1 CMTM8 COL22A1 COL4A3 COL4A4 COTL1 CPEB4 CPLX1 CRAT CSRNP3 CTDSPL CTSO CYP2E1 CYP3A5 DAB2IP DEAF1 DENND1B DISP3 DLGAP1 DNAAF4 DNAJC10 DNASE1 DNM1 DOCK1 DOK4 DPYD DPYSL3 DRC3 DRD2 DUOX2 ECE2 ECHDC3 EDA EEIG1 EEPD1 EGR1 EHF ELAVL1 ELAVL4 ELL2 ELOVL5 ENAH ENSA ENTPD2 ENTPD3 EPHB2 EPS8L3 ERAP1 ERICH3 ESPL1 ESPN ESRP2 ETFB ETV1 ETV4 ETV5 FABP6 FAM241B FAM3B FANCL FBXL2 FBXO31 FBXO9 FGFR4 FMO5 FOLR1 FOSL2 FOXA3 FST FZD9 GABRB1 GAD1 GAL3ST1 GALNT13 GALNT7 GATAD2A GBE1 GC GDF10 GFRA3 GLIS2 GLRB GLRX GLYCTK GNAI1 GNPDA2 GOLGA1 GOLT1A GPAT3 GPER1 GPRIN3 GPT2 GREB1 GREM1 GRM8 GRP GSDMD GSTM3 GSTP1 H1-2 H2BC5 HABP4 HEXIM1 HIPK2 HLA-DQA1 HMCN1 HMGCS2 HNF1A HOXA5 HOXB2 HPN HPSE HS3ST2 HS3ST3A1 HS3ST6 HSD17B3 HSDL1 HSF2 ID4 IDH1 IFT57 IGF1R IGFBP5 IMPACT INPPL1 ITGB5 ITIH1 ITPR2 ITPR3 IZUMO4 JAK3 JAKMIP1 JAKMIP2 JHY JMY KAT2B KAT6B KCNA1 KCNH3 KCNK10 KCNK16 KCNMB2 KDM1B KHDRBS1 KHDRBS3 KIAA0930 KIF16B KLC1 KLF6 KREMEN2 LARGE1 LDLR LDLRAD4 LFNG LGALS8 LMO4 LNX2 LPAR3 LPIN2 LRP12 LYPD1 MACROD2 MAGI2 MAP2 MAP2K3 MAP2K6 MAPK12 MAPK6 MARVELD2 MAST2 MATN3 MBIP MCM2 MDH1B METRN MGAT3 MGAT4C MGST1 MIA2 MLIP MNX1 MRAP2 MREG MT1E MT1F MT1G MT1HL1 MT1M MT1X MT2A MTMR11 MTUS1 MTUS2 MUCL1 MXRA7 MYADM MYCL MYO1A MYOM1 MYRF MYT1L NANOS1 NAXE NBR1 NCAM1 NDRG2 NDST1 NECTIN3 NEDD1 NEGR1 NEURL1 NFATC2 NFIA NIPSNAP2 NOL4 NOVA1 NPR1 NRG2 NRXN1 NUP210 OSTM1 OVGP1 OXR1 PACRG PACSIN1 PAGR1 PAPSS2 PARD3 PARM1 PCDH10 PCDH9 PCGF5 PCSK1 PDE3B PDGFD PDLIM7 PDXDC1 PDZK1 PEG10 PEG3 PHACTR3 PHF20 PHLDB2 PIGZ PIKFYVE PJA1 PKIA PKIB PLA1A PLCH1 PLCL2 PLEKHA6 PLEKHB1 PLEKHG5 PMM1 POF1B PPP1R14B PPP1R17 PPP1R36 PPP2R1B PPP2R2B PPP3CA PPP3CB PRDM1 PRKCA PRKD1 PRLR PRMT3 PROC PRRT2 PSD3 PTER PTGR3 PTP4A1 PYGB RAB15 RAB27A RAB3B RABGAP1L RALGPS2 RAMP1 RASGEF1A RASGEF1B RASSF5 RBPMS RDH12 RDH14 RELL2 RFC3 RFX6 RGS17 RGS7BP RHOU RIOX2 RLN2 RNF141 RNF150 RNF183 RNF220 ROBO1 RORC RPA1 RRP15 RTL5 RTL6 RUNX1T1 RWDD3 SAMD4A SAPCD2 SCAND3 SCD SCGB2A1 SCN1B SCN3A SCNN1A SCYL1 SDC2 SEC11C SEC24A SELENOP SEMA6A SERPINA10 SERPINA6 SESN2 SFR1 SGCB SH3PXD2A SHTN1 SIRPA SLC16A7 SLC22A23 SLC22A5 SLC26A9 SLC27A3 SLC29A1 SLC2A3 SLC35D2 SLC35D3 SLC38A4 SLC43A1 SLC45A3 SLC4A7 SLC8A1 SLC9A9 SLITRK6 SMOC1 SMPDL3A SNCAIP SNRPN SNX30 SOCS2 SORBS1 SORBS3 SORCS3 SOX17 SOX2 SOX7 SPAG6 SPATA13 SPRY1 SPRY4 SPSB2 SRM SRRM4 SRSF6 SSBP3 SSPN ST6GALNAC5 STBD1 STC1 STC2 STPG1 SUSD4 SUSD5 SV2B SYNE1 SYT4 TACC1 TBC1D2 TBCD TCERG1L TCF4 TCP11L1 TDRD5 TDRKH THAP2 TIPARP TLE1 TLE3 TM4SF4 TMED6 TMEM107 TMEM182 TMEM183A TMEM51 TMEM53 TMEM67 TMEM86B TMEM88 TNFRSF10B TNFRSF1A TNFRSF25 TOP1 TPBG TRAM1L1 TRANK1 TRH TRIM46 TRIM7 TRO TSGA10 TSHZ1 TSPAN2 TTC39B TTLL6 TTR TULP4 UPP1 USP27X USP35 UTP14C VAV2 VIL1 VPS54 WDR59 WDR89 WEE1 WNK4 WSB2 ZBTB21 ZBTB7C ZC4H2 ZNF25 ZNF280B ZNF300 ZNF385B ZNF420 ZNF518B ZNF532 ZNF568 ZNF570 ZNF626 ZNF879
Column: bjc201441x3.xls-584_genes-Gene_Symbol
Caption: Click here for additional data file

Paper: PMC3950879
